Paper: PMC6667216
Gene lists read by software from the paper's tables and supplementary files (Rummagene). Names were converted to human gene symbols, whatever the organism studied; row order is not kept.

Column: elife-43026.nxml--Gene
Caption: SOX18. This was extended to other genes such as CD31, NOTCH1, PLXND1 and VEGFR1 (**Table 1**)  qPCR primer sequencesCD31CDH5PLXND1NOTCH1VEGFR1SOX18_2ADBR2ATP5B
Genes (6): ATP5F1B, CDH5, FLT1, NOTCH1, PECAM1, PLXND1
